Paper: PMC6548545
Gene lists read by software from the paper's tables and supplementary files (Rummagene). Names were converted to human gene symbols, whatever the organism studied; row order is not kept.

Column: NIHMS1524183-supplement-Sup_Tables.xlsx-S15-Unnamed_1
Caption: overall expression and 0.021 for splice variation, similar to previous observations across different tissues (**Supplementary Table 1**)
Genes (17): GTPBP3, HNF1B, MAPT, CHMP4C, HOXB2, LEKR1, HOXB6, OCEL1, PNPO, LRRC37A2, KANSL1, WNT3, HOXB4, LRRC37A, ARL17B, ARL17A, RCCD1

Column: NIHMS1524183-supplement-Sup_Tables.xlsx-S17-Unnamed_1
Caption: overall expression and 0.021 for splice variation, similar to previous observations across different tissues (**Supplementary Table 1**)
Genes (18): MAPT, ARL17B, ID1, GTPBP3, OCEL1, PNPO, HOXB2, LRRC37A2, LRRC37A, LEKR1, HNF1B, ARL17A, HOXB4, HOXB6, CHMP4C, WNT3, KANSL1, RCCD1

Column: NIHMS1524183-supplement-Sup_Tables.xlsx-S19-Supplementary_Table_19_Significant_EOC_TWAS_associations_replicated_using_GTEx_models
Caption: overall expression and 0.021 for splice variation, similar to previous observations across different tissues (**Supplementary Table 1**)
Genes (10): OCEL1, HOXB2, LRRC37A, WNT3, LRRC37A2, ARL17B, PNPO, MAPT, RCCD1, CHMP4C
